Source: Rummagene, which extracts columns of genes from supplementary tables. Genes are given as human symbols even where the study used another organism, and not in the table's order.

Genes (16): BATF CCL4 CCL5 CTLA4 EOMES FFAR3 FOXP3 GATA3 GZMA GZMB HPGDS IKZF3 IL33R KLRB1 PRF1 RORC
Column: pnas.2302903120.sapp.pdf-9-Unnamed_1

Paper: PMC10710068
